Source: Rummagene, which extracts columns of genes from supplementary tables. Genes are given as human symbols even where the study used another organism, and not in the table's order.

Genes (1241): AASS, ABCA1, ABCA10, ABCA13, ABCA5, ABCA6, ABCA8, ABCA9, ABCC11, ABCC9, ABI3BP, ABL1, ABTB2, ACACB, ACAD11, ACE, ACKR3, ACP3, ACSM3, ACTMAP, ACVR1B, ACVR2B, ADAM12, ADAMTS13, ADAMTS4, ADAMTS5, ADAMTS6, ADAMTS9, ADAMTSL4, ADCY4, ADGRE2, ADGRL2, ADH1B, ADORA2A, AEBP1, AGAP1, AGAP4, AGAP5, AGER, AGRN, AHRR, AKNA, ALDOA, ALG10B, ALG12, ALOX12, ALPK1, AMIGO1, AMY2B, ANGPT2, ANGPTL2, ANGPTL6, ANK1, ANK3, ANKH, ANKRD36B, ANKZF1, ANO8, ANO9, ANPEP, AP1G2, AP3B2, APBB3, APCDD1L, APLN, APOBEC3B, APOBEC3G, APOE, APOL4, APOL6, ARAP1, ARAP3, AREG, ARHGAP27, ARHGAP28, ARHGAP31, ARHGAP44, ARHGAP6, ARHGEF11, ARHGEF18, ARHGEF19, ARHGEF3, ARHGEF40, ARID1B, ARL4C, ARRDC2, ARRDC3, ARSG, ART5, ASB4, ASIC3, ATF6B, ATG16L2, ATG9A, ATG9B, ATP2A1, ATP6V1G2, ATP9B, ATXN2L, ATXN7, ATXN7L1, B3GALT4, B3GNT5, B3GNT9, BACH2, BAHCC1, BAZ2A, BBOX1, BCL2L11, BCL6, BCL9L, BCORL1, BDKRB2, BEND5, BEST1, BEX4, BHLHE40, BMF, BMP1, BNC2, BNIPL, BOC, BOD1L1, BRD3, BRINP1, BSCL2, BTAF1, BTBD8, BTC, BTN3A1, BTN3A3, C11orf21, C13orf46, C1QTNF1, C1QTNF6, C1R, C2, C20orf204, C2orf72, C2orf92, C4A, CA11, CA12, CA3, CACNA1A, CACNA2D2, CACNG7, CADPS, CADPS2, CALB1, CALCOCO1, CAMK2A, CAMKK1, CAPN3, CAPS2, CARD10, CARD16, CARF, CBLB, CBLN3, CCDC102B, CCDC142, CCDC180, CCDC40, CCDC57, CCL28, CCN4, CCNG2, CCR1, CCR7, CD200, CD37, CD38, CD4, CD40, CDC25B, CDC42BPB, CDH13, CDK5RAP2, CDK5RAP3, CEBPA, CELSR3, CEP295, CERS6, CES2, CFAP69, CFAP70, CFAP96, CFAP99, CFB, CHD7, CHERP, CHI3L1, CHKB, CHL1, CHMP1B, CHRDL1, CHRDL2, CHRM4, CHST1, CIC, CIT, CLCN1, CLCN7, CLDN18, CLDN2, CLDN23, CLEC18B, CLK2, CLMN, CLUL1, CMBL, CMPK2, CMYA5, CNNM2, CNOT12, CNOT6L, CNTF, CNTFR, CNTN1, CNTNAP1, COL10A1, COL14A1, COL15A1, COL18A1, COL1A1, COL1A2, COL21A1, COL22A1, COL24A1, COL25A1, COL27A1, COL3A1, COL5A1, COL5A2, COL5A3, COL6A1, COL6A3, COL7A1, COLEC12, COLQ, COQ8A, CORO2B, COXFA4L2, CPT1B, CPXM2, CPZ, CREBRF, CRHBP, CRISPLD1, CROCC2, CRTAP, CRYBG1, CRYGN, CSF1R, CSGALNACT1, CSNK2A3, CTAGE15, CTC1, CTDSP2, CTSL, CUBN, CUL7, CXCL16, CXCL3, CXCL5, CYB561A3, CYB5D1, CYGB, CYP1B1, CYP4V2, CYP51A1, CYSLTR2, CYTL1, DAGLA, DAPK2, DBH, DBP, DCAF5, DCDC2B, DCHS1, DCN, DCST2, DCSTAMP, DCT, DDIT4, DDX11, DDX17, DDX39B, DDX3Y, DDX60, DENND2B, DENND4C, DEPP1, DGAT2, DGLUCY, DHX58, DIABLO, DIO1, DIRAS2, DLK1, DMKN, DNAH1, DNAH10, DNAH2, DNAJC11, DNASE1L1, DNHD1, DOCK6, DOK6, DPEP1, DPH1, DRD2, DTX3L, DUSP4, DYNC2H1, E2F7, EBF2, EBF3, ECM1, EDA2R, EDARADD, EDDM13, EDNRB, EEIG2, EFCAB13, EFHC2, EFNB1, EFS, EGFL8, EGFR, EGLN2, EGR2, EGR3, EHD3, EIF1AY, EIF4EBP3, ELFN2, ELK1, ELOVL3, ENOSF1, ENPEP, ENPP2, ENPP5, EP300, EPHB6, EPOR, EPSTI1, ERCC5, ERF, ERV3-1, ERVW-1, ESPNL, ESR1, ESYT3, EVC, EVI2A, EXOC7, EYA1, EYA4, EYS, F2R, F2RL1, F8, FADS1, FAIM2, FAM110B, FAM131B, FAM13C, FAM149A, FAM167A, FAM174B, FAM20A, FAM216B, FAM237B, FAM78A, FAN1, FASN, FAT1, FAXC, FAXDC2, FBLN7, FBN1, FBXL14, FBXO11, FBXO39, FCER1G, FEM1B, FER1L5, FER1L6, FGF10, FGF7, FHIT, FIBCD1, FMNL3, FMO3, FMO5, FMOD, FN1, FNDC1, FOXC1, FOXO4, FOXO6, FOXRED2, FPGT-TNNI3K, FRMD4A, FRMPD4, FRRS1, FSIP2, FZD1, FZD3, FZD8, GAA, GAB2, GABBR1, GABRB1, GABRB2, GABRE, GALNT1, GALNT15, GALNT17, GANAB, GAS1, GBA1, GDF10, GDNF, GEM, GFPT2, GFRA1, GGT7, GHR, GIGYF1, GIMAP2, GJD4, GK, GLIS1, GLIS3, GOLGA8H, GOLGA8O, GOLM1, GPC6, GREM1, GRIN2C, GSE1, GSTM2, GSTM4, GTF2I, GXYLT2, H2AC13, H6PD, HAAO, HAUS7, HBP1, HCAR1, HDAC4, HDAC6, HECW1, HELZ2, HERC5, HERC6, HEYL, HGF, HGS, HGSNAT, HHAT, HK2, HLA-DQA1, HLA-DQB1, HMCN1, HNF4G, HNMT, HOXA6, HOXA7, HPS3, HSD11B1, HTR7, HTRA3, HTRA4, HVCN1, HYOU1, IFI44, IFI44L, IFIH1, IFIT1, IFIT2, IFIT3, IFITM1, IFITM2, IFT140, IFT172, IGF1R, IGF2R, IKZF4, IL15RA, IL16, IL18R1, IL1R1, IL1RAP, IL26, IL33, IL36R, IL6R, IL7, INCA1, INCENP, INHA, INKA2, INSR, INSRR, IQGAP3, IQSEC2, IRF9, IRX1, ITGA10, ITGA11, ITGA2, ITGA8, ITGB3, ITGB7, ITM2A, ITPKB, ITPR1, ITPRIP, ITPRIPL2, JAK3, JARID2, JMJD7, JMJD7-PLA2G4B, JMJD8, JRK, KANK4, KAT5, KAT6A, KAT7, KCND1, KCND2, KCNE3, KCNE4, KCNH1, KCNIP2, KCNK15, KCTD14, KCTD15, KDM3A, KDM3B, KDM5D, KDM6B, KDM7A, KHNYN, KIAA0319, KIAA1549L, KIAA1755, KIF13B, KIF20A, KIF26B, KIFC2, KIRREL1, KISS1R, KLF11, KLF13, KLF9, KLHL24, KLKB1, KMT2B, KMT2D, KNDC1, KREMEN1, KRT1, KSR1, KY, LAMA2, LAMA3, LAMC1, LBP, LDB1, LDLR, LDLRAD3, LENEP, LENG8, LFNG, LGALS3BP, LGR4, LHFPL6, LIF, LIMS3, LOC124902694, LOC128125822, LOC400499, LOXL2, LOXL3, LPCAT3, LPIN3, LPO, LRIG1, LRIG3, LRP1, LRP4, LRRK1, LRRTM2, LSP1, LURAP1L, LY75, M1AP, M6PR, MAFB, MAGED4B, MAML3, MAN1C1, MAN2A2, MAN2C1, MAP2K6, MAP3K12, MAP4K4, MAPK8IP1, MAPK8IP3, MAPRE2, MASP1, MAU2, MAZ, MBD6, MBTD1, MCC, MCHR1, MCTP2, MED12, MEDAG, MEGF8, MEOX2, MKNK2, MLLT6, MME, MMP11, MMP14, MMP15, MMP19, MMP2, MMP25, MNMIP1, MNT, MOCOS, MOXD1, MPO, MPPE1, MPPED2, MPZ, MRAP2, MSI1, MST1, MSTN, MTCL2, MTCL3, MTMR11, MTMR4, MTUS1, MUC20, MX1, MX2, MXRA5, MYB, MYBPH, MYLIP, MYO15A, MYO15B, MYO16, MYO18A, MYO1D, MYO3B, N4BP2, NAALAD2, NAB2, NAGS, NATD1, NAV1, NBPF8, NBPF9, NCAPD2, NCR3LG1, NCSTN, NDOR1, NDRG1, NEMP1, NEO1, NIBAN1, NID1, NID2, NLGN2, NLGN3, NLGN4Y, NLRC5, NLRP3, NOD1, NOD2, NOMO3, NOTCH1, NOTCH2, NOTCH3, NOTUM, NPC1, NPR2, NPTX1, NR1D1, NRBP2, NRK, NRN1, NRP1, NRXN2, NSD1, NT5C1B, NTNG2, NTRK1, NTRK3, NUMA1, NUP210L, NXPH4, NYNRIN, OAS1, OAS2, OAS3, OASL, OLFM2, OLFML1, OLFML2A, OLFML2B, OLFML3, OR2A7, OSBPL7, OSMR, P4HA3, PABPC5, PAN2, PAPPA, PAPPA2, PAQR5, PARP14, PARP9, PATL2, PAX8, PBX1, PBX2, PCBP1, PCDHB13, PCDHB2, PCDHGA10, PCDHGA11, PCDHGA12, PCDHGA2, PCDHGA3, PCDHGA7, PCDHGB2, PCDHGB6, PCDHGB7, PCDHGC3, PCDHGC5, PCP4L1, PCSK1, PCSK5, PCYT1B, PDC, PDE10A, PDE1A, PDE3A, PDE4B, PDE4D, PDE7B, PDGFRA, PDGFRB, PDPN, PELI1, PELI2, PER1, PER2, PER3, PEX5L, PGM5, PHC1, PHF12, PHF2, PHF7, PIANP, PID1, PIGO, PIGS, PIK3R6, PJVK, PKD1, PLA2G6, PLA2R1, PLAGL1, PLBD1, PLCH1, PLD1, PLD2, PLEC, PLEKHA5, PLEKHG4, PLEKHG6, PLEKHH1, PLEKHH2, PLGLB2, PLOD3, PLPP3, PLPPR4, PLSCR1, PLSCR3, PLTP, PLXNA4, PLXNB3, POM121, PPARGC1A, PPFIA4, PPFIBP1, PPP1R3E, PPP2R5D, PRCD, PRDM1, PREX1, PRICKLE3, PRKCA, PRKG1, PRKG2, PRKN, PROCA1, PROS1, PRPF40B, PRR12, PRR15L, PRR29, PRRT2, PRSS21, PRSS22, PRSS53, PRTG, PRUNE2, PSD3, PSG4, PTCH1, PTER, PTGFR, PTGFRN, PTGR2, PTGS1, PTK2B, PTK7, PTPN13, PTPN22, PTPN23, PTPRD, PTPRN, PTPRU, PXK, PYROXD2, QNG1, QRICH2, RAB20, RAB27B, RAB44, RAI1, RALGAPA2, RAMP2, RAP1GAP2, RARA, RASD1, RASGEF1B, RASSF10, RBL2, RBM12B, RBM43, RBP1, RBP5, RDH8, REC8, REL, RELL1, REV3L, RFX8, RGMA, RHOF, RHOH, RIPK3, RNASEL, RND1, RNF112, RNF123, RNF144A, RNF207, RNF213, RNF26, RNF31, RNF39, RNF40, RNF44, ROBO1, ROR2, RORA, RORB, RPS4Y1, RPS6KA2, RPS6KA5, RSAD2, RSPO4, RTEL1, RTN4RL1, RTP4, RUFY3, RUNX1T1, RUNX2, RUSF1, S1PR1, SALL2, SAMD11, SAMD9L, SASH1, SATB2, SAXO3, SBNO2, SBSN, SCARA3, SCARA5, SCART1, SCD, SCIN, SCNN1D, SCRG1, SCUBE2, SCUBE3, SCYGR4, SDK1, SEC31B, SEMA3F, SEMA4B, SEMA4C, SEMA5A, SEMA6B, SERF1B, SERPINF1, SERTAD4, SETBP1, SETD1B, SETD5, SETDB1, SEZ6, SF3A2, SFRP4, SGK2, SH2B1, SH3PXD2B, SHANK1, SHC1, SHOX2, SIDT2, SIK2, SIM1, SIN3A, SIX5, SKI, SKIDA1, SKOR1, SLA, SLC10A1, SLC11A1, SLC12A6, SLC12A8, SLC13A4, SLC14A1, SLC14A2, SLC15A2, SLC15A3, SLC16A6, SLC17A7, SLC19A3, SLC1A3, SLC24A1, SLC26A1, SLC26A11, SLC26A5, SLC26A6, SLC27A2, SLC27A3, SLC2A12, SLC2A13, SLC2A3, SLC35E2B, SLC38A3, SLC39A1, SLC39A5, SLC5A6, SLC5A9, SLC6A1, SLC6A15, SLC6A6, SLC6A9, SLC71A1, SLC7A5, SLC7A8, SLC7A9, SLC8A3, SLC9A3, SLIT3, SLITRK4, SMAD1, SMARCC2, SMC4, SMG8, SMO, SMOC1, SNAI1, SNAP25, SNCAIP, SNED1, SNX33, SNX9, SOBP, SOCS2, SOCS3, SORCS2, SOX5, SP1, SP6, SPATA31F1, SPDYE2, SPOCK1, SPRED2, SPRY3, SPSB1, SRCAP, SREBF2, SRGAP2B, SRGAP3, SRRM2, SSC5D, SSTR2, ST3GAL1, ST6GAL1, ST8SIA4, STAR, STARD5, STARD8, STARD9, STAT2, STAT4, STEAP2, STK24, STK36, STMN2, STON2, STPG3, STPG4, STRADA, STRIP2, STX17, SULF2, SULT1A3, SULT1C2, SUMF2, SUN2, SVIL, SYNDIG1, SYNGAP1, SYT15, SYT17, SYT3, SYT7, SYTL4, SZT2, TACR1, TAF1C, TAF4B, TAFA2, TAP1, TBC1D14, TBC1D3F, TBC1D3G, TBC1D8, TBX18, TBX2, TBX3, TCHP, TCN2, TCTN2, TDRD6, TEF, TEKT5, TENM2, TENM3, TENM4, TENT5A, TEP1, TEPSIN, TESK1, TESK2, TET3, TEX52, TFR2, TGFB3, TGFBR3, THBS2, THEMIS2, TIAM1, TICRR, TLCD4, TLE3, TLR3, TLR6, TM4SF1, TM9SF1, TM9SF4, TMC6, TMEM119, TMEM132B, TMEM140, TMEM143, TMEM145, TMEM154, TMEM200B, TMEM229B, TMEM232, TMEM26, TMEM79, TMPRSS6, TMT1A, TMTC1, TMTC4, TNFAIP6, TNFSF10, TNFSF11, TNRC18, TNS2, TNS4, TNXB, TP53BP1, TP53TG5, TPBG, TRAF1, TRAF3IP2, TRANK1, TREM1, TRH, TRIM41, TRIM45, TRIM62, TRIM66, TRIM9, TRO, TRPC3, TRPM3, TRPS1, TRRAP, TSC2, TSHZ1, TSHZ2, TSPAN11, TSPAN9, TSPOAP1, TSPYL2, TTLL3, TTYH3, TUBGCP6, TXLNB, TXNDC16, TXNDC5, TXNIP, UBA7, UBN2, UBR4, UNC13C, UNC5B, UNC5C, UNC5CL, USP18, USP21, USP22, USP28, USP51, USP9Y, UTY, UVSSA, VASH1, VEGFA, VPS52, VSIG1, VSIG10L, VWA5A, VWCE, WBP1, WDFY2, WDR19, WDR27, WDR6, WDR73, WDR81, WDR91, WDR97, WIPI1, WNT8B, XAF1, XPC, XYLT1, YPEL1, YPEL2, YPEL4, ZBTB32, ZBTB37, ZBTB40, ZC3H12C, ZFP3, ZFP69B, ZFY, ZFYVE28, ZHX2, ZIC1, ZIC4, ZKSCAN8, ZMIZ1, ZMYND15, ZNF154, ZNF175, ZNF236, ZNF276, ZNF311, ZNF331, ZNF334, ZNF335, ZNF337, ZNF362, ZNF384, ZNF385A, ZNF423, ZNF525, ZNF608, ZNF618, ZNF619, ZNF646, ZNF662, ZNF710, ZNF740, ZNF783, ZNF792, ZNF862, ZNRF2, ZSWIM5, ZSWIM8
Column: 13287_2021_2444_MOESM4_ESM.xlsx-Sheet1-Table_S5_Upregulated_genes_HD-MSCs_vs_AML-MSCs
Caption: Table S3 and HD-MSCs (passage 3, n = 3) (Additional file 3: Additional Table S**4**)  Additional file 4: Additional Table S5. The upregulated genes (HD-MSCs vs AML-MSCs)

Genes (1244): AASS, ABCA1, ABCA10, ABCA13, ABCA5, ABCA6, ABCA8, ABCA9, ABCC11, ABCC9, ABI3BP, ABL1, ABTB2, ACACB, ACAD11, ACE, ACKR3, ACP3, ACSM3, ACTMAP, ACVR1B, ACVR2B, ADAM12, ADAMTS13, ADAMTS4, ADAMTS5, ADAMTS6, ADAMTS9, ADAMTSL4, ADCY4, ADGRE2, ADGRL2, ADH1B, ADORA2A, AEBP1, AGAP1, AGAP4, AGAP5, AGER, AGRN, AHRR, AKNA, ALDOA, ALG10B, ALG12, ALOX12, ALPK1, AMIGO1, AMY2B, ANGPT2, ANGPTL2, ANGPTL6, ANK1, ANK3, ANKH, ANKRD36B, ANKZF1, ANO8, ANO9, ANPEP, AP1G2, AP3B2, APBB3, APCDD1L, APLN, APOBEC3B, APOBEC3G, APOE, APOL4, APOL6, ARAP1, ARAP3, AREG, ARHGAP27, ARHGAP28, ARHGAP31, ARHGAP44, ARHGAP6, ARHGEF11, ARHGEF18, ARHGEF19, ARHGEF3, ARHGEF40, ARID1B, ARL4C, ARRDC2, ARRDC3, ARSG, ART5, ASB4, ASIC3, ATF6B, ATG16L2, ATG9A, ATG9B, ATP2A1, ATP6V1G2, ATP9B, ATXN2L, ATXN7, ATXN7L1, B3GALT4, B3GNT5, B3GNT9, BACH2, BAHCC1, BAZ2A, BBOX1, BCL2L11, BCL6, BCL9L, BCORL1, BDKRB2, BEND5, BEST1, BEX4, BHLHE40, BMF, BMP1, BNC2, BNIPL, BOC, BOD1L1, BRD3, BRINP1, BSCL2, BTAF1, BTBD8, BTC, BTN3A1, BTN3A3, C11orf21, C13orf46, C1QTNF1, C1QTNF6, C1R, C2, C20orf204, C2orf72, C2orf92, C4A, CA11, CA12, CA3, CACNA1A, CACNA2D2, CACNG7, CADPS, CADPS2, CALB1, CALCOCO1, CAMK2A, CAMKK1, CAPN3, CAPS2, CARD10, CARD16, CARF, CBLB, CBLN3, CCDC102B, CCDC142, CCDC180, CCDC40, CCDC57, CCL28, CCN4, CCNG2, CCR1, CCR7, CD200, CD37, CD38, CD4, CD40, CDC25B, CDC42BPB, CDH13, CDK5RAP2, CDK5RAP3, CEBPA, CELSR3, CEP295, CERS6, CES2, CFAP69, CFAP70, CFAP96, CFAP99, CFB, CHD7, CHERP, CHI3L1, CHKB, CHL1, CHMP1B, CHRDL1, CHRDL2, CHRM4, CHST1, CIC, CIT, CLCN1, CLCN7, CLDN18, CLDN2, CLDN23, CLEC18B, CLK2, CLMN, CLUL1, CMBL, CMPK2, CMYA5, CNNM2, CNOT12, CNOT6L, CNTF, CNTFR, CNTN1, CNTNAP1, COL10A1, COL14A1, COL15A1, COL18A1, COL1A1, COL1A2, COL21A1, COL22A1, COL24A1, COL25A1, COL27A1, COL3A1, COL5A1, COL5A2, COL5A3, COL6A1, COL6A3, COL7A1, COLEC12, COLQ, COQ8A, CORO2B, COXFA4L2, CPT1B, CPXM2, CPZ, CREBRF, CRHBP, CRISPLD1, CROCC2, CRTAP, CRYBG1, CRYGN, CRYZL2P-SEC16B, CSF1R, CSGALNACT1, CSNK2A3, CTAGE15, CTC1, CTDSP2, CTSL, CUBN, CUL7, CXCL16, CXCL3, CXCL5, CYB561A3, CYB5D1, CYGB, CYP1B1, CYP2D7, CYP4V2, CYP51A1, CYSLTR2, CYTL1, DAGLA, DAPK2, DBH, DBP, DCAF5, DCDC2B, DCHS1, DCN, DCST2, DCSTAMP, DCT, DDIT4, DDX11, DDX17, DDX39B, DDX3Y, DDX60, DENND2B, DENND4C, DEPP1, DGAT2, DGLUCY, DHX58, DIABLO, DIO1, DIRAS2, DLK1, DMKN, DNAH1, DNAH10, DNAH2, DNAJC11, DNASE1L1, DNHD1, DOCK6, DOK6, DPEP1, DPH1, DRD2, DTX3L, DUSP4, DYNC2H1, E2F7, EBF2, EBF3, ECM1, EDA2R, EDARADD, EDDM13, EDNRB, EEIG2, EFCAB13, EFHC2, EFNB1, EFS, EGFL8, EGFR, EGLN2, EGR2, EGR3, EHD3, EIF1AY, EIF4EBP3, ELFN2, ELK1, ELOVL3, ENOSF1, ENPEP, ENPP2, ENPP5, EP300, EPHB6, EPOR, EPSTI1, ERCC5, ERF, ERV3-1, ERVW-1, ESPNL, ESR1, ESYT3, EVC, EVI2A, EXOC7, EYA1, EYA4, EYS, F2R, F2RL1, F8, FADS1, FAIM2, FAM110B, FAM131B, FAM13C, FAM149A, FAM167A, FAM174B, FAM20A, FAM216B, FAM237B, FAM78A, FAN1, FASN, FAT1, FAXC, FAXDC2, FBLN7, FBN1, FBXL14, FBXO11, FBXO39, FCER1G, FEM1B, FER1L5, FER1L6, FGF10, FGF7, FHIT, FIBCD1, FMNL3, FMO3, FMO5, FMOD, FN1, FNDC1, FOXC1, FOXO4, FOXO6, FOXRED2, FPGT-TNNI3K, FRMD4A, FRMPD4, FRRS1, FSIP2, FZD1, FZD3, FZD8, GAA, GAB2, GABBR1, GABRB1, GABRB2, GABRE, GALNT1, GALNT15, GALNT17, GANAB, GAS1, GBA1, GDF10, GDNF, GEM, GFPT2, GFRA1, GGT7, GHR, GIGYF1, GIMAP2, GJD4, GK, GLIS1, GLIS3, GOLGA8H, GOLGA8O, GOLM1, GPC6, GREM1, GRIN2C, GSE1, GSTM2, GSTM4, GTF2I, GXYLT2, H2AC13, H6PD, HAAO, HAUS7, HBP1, HCAR1, HDAC4, HDAC6, HECW1, HELZ2, HERC5, HERC6, HEYL, HGF, HGS, HGSNAT, HHAT, HK2, HLA-DQA1, HLA-DQB1, HMCN1, HNF4G, HNMT, HOXA6, HOXA7, HPS3, HSD11B1, HTR7, HTRA3, HTRA4, HVCN1, HYDIN, HYOU1, IFI44, IFI44L, IFIH1, IFIT1, IFIT2, IFIT3, IFITM1, IFITM2, IFT140, IFT172, IGF1R, IGF2R, IKZF4, IL15RA, IL16, IL18R1, IL1R1, IL1RAP, IL26, IL33, IL36R, IL6R, IL7, INCA1, INCENP, INHA, INKA2, INSR, INSRR, IQGAP3, IQSEC2, IRF9, IRX1, ITGA10, ITGA11, ITGA2, ITGA8, ITGB3, ITGB7, ITM2A, ITPKB, ITPR1, ITPRIP, ITPRIPL2, JAK3, JARID2, JMJD7, JMJD7-PLA2G4B, JMJD8, JRK, KANK4, KAT5, KAT6A, KAT7, KCND1, KCND2, KCNE3, KCNE4, KCNH1, KCNIP2, KCNK15, KCTD14, KCTD15, KDM3A, KDM3B, KDM5D, KDM6B, KDM7A, KHNYN, KIAA0319, KIAA1549L, KIAA1755, KIF13B, KIF20A, KIF26B, KIFC2, KIRREL1, KISS1R, KLF11, KLF13, KLF9, KLHL24, KLKB1, KMT2B, KMT2D, KNDC1, KREMEN1, KRT1, KSR1, KY, LAMA2, LAMA3, LAMC1, LBP, LDB1, LDLR, LDLRAD3, LENEP, LENG8, LFNG, LGALS3BP, LGR4, LHFPL6, LIF, LIMS3, LOXL2, LOXL3, LPCAT3, LPIN3, LPO, LRIG1, LRIG3, LRP1, LRP4, LRRK1, LRRTM2, LSP1, LURAP1L, LY75, M1AP, M6PR, MAFB, MAGED4B, MAML3, MAN1C1, MAN2A2, MAN2C1, MAP2K6, MAP3K12, MAP4K4, MAPK8IP1, MAPK8IP3, MAPRE2, MASP1, MAU2, MAZ, MBD6, MBTD1, MCC, MCHR1, MCTP2, MED12, MEDAG, MEGF8, MEOX2, MKNK2, MLLT6, MME, MMP11, MMP14, MMP15, MMP19, MMP2, MMP25, MNMIP1, MNT, MOCOS, MOXD1, MPO, MPPE1, MPPED2, MPZ, MRAP2, MSI1, MST1, MSTN, MTCL2, MTCL3, MTMR11, MTMR4, MTUS1, MUC20, MX1, MX2, MXRA5, MYB, MYBPH, MYLIP, MYO15A, MYO15B, MYO16, MYO18A, MYO1D, MYO3B, N4BP2, NAALAD2, NAB2, NAGS, NATD1, NAV1, NBPF8, NBPF9, NCAPD2, NCR3LG1, NCSTN, NDOR1, NDRG1, NEMP1, NEO1, NIBAN1, NID1, NID2, NLGN2, NLGN3, NLGN4Y, NLRC5, NLRP3, NOD1, NOD2, NOMO2, NOMO3, NOTCH1, NOTCH2, NOTCH3, NOTUM, NOX5, NPC1, NPR2, NPTX1, NR1D1, NRBP2, NRK, NRN1, NRP1, NRXN2, NSD1, NT5C1B, NTNG2, NTRK1, NTRK3, NUMA1, NUP210L, NXPH4, NYNRIN, OAS1, OAS2, OAS3, OASL, OLFM2, OLFML1, OLFML2A, OLFML2B, OLFML3, OR2A7, OSBPL7, OSMR, P4HA3, PABPC5, PAN2, PAPPA, PAPPA2, PAQR5, PARP14, PARP9, PATL2, PAX8, PBX1, PBX2, PCBP1, PCDHB13, PCDHB2, PCDHGA10, PCDHGA11, PCDHGA12, PCDHGA2, PCDHGA3, PCDHGA7, PCDHGB2, PCDHGB6, PCDHGB7, PCDHGC3, PCDHGC5, PCP4L1, PCSK1, PCSK5, PCYT1B, PDC, PDE10A, PDE1A, PDE3A, PDE4B, PDE4D, PDE7B, PDGFRA, PDGFRB, PDPN, PELI1, PELI2, PER1, PER2, PER3, PEX5L, PGM5, PHC1, PHF12, PHF2, PHF7, PIANP, PID1, PIGO, PIGS, PIK3R6, PJVK, PKD1, PLA2G6, PLA2R1, PLAGL1, PLBD1, PLCH1, PLD1, PLD2, PLEC, PLEKHA5, PLEKHG4, PLEKHG6, PLEKHH1, PLEKHH2, PLGLB2, PLOD3, PLPP3, PLPPR4, PLSCR1, PLSCR3, PLTP, PLXNA4, PLXNB3, POM121, PPARGC1A, PPFIA4, PPFIBP1, PPP1R3E, PPP2R5D, PRCD, PRDM1, PREX1, PRICKLE3, PRKCA, PRKG1, PRKG2, PRKN, PROCA1, PROS1, PRPF40B, PRR12, PRR15L, PRR29, PRRT2, PRSS21, PRSS22, PRSS53, PRTG, PRUNE2, PSD3, PSG4, PTCH1, PTER, PTGFR, PTGFRN, PTGR2, PTGS1, PTK2B, PTK7, PTPN13, PTPN22, PTPN23, PTPRD, PTPRN, PTPRU, PXK, PYROXD2, QNG1, QRICH2, RAB20, RAB27B, RAB44, RAI1, RALGAPA2, RAMP2, RAP1GAP2, RARA, RASD1, RASGEF1B, RASSF10, RBL2, RBM12B, RBM43, RBP1, RBP5, RDH8, REC8, REL, RELL1, REV3L, RFLNA, RFX8, RGMA, RHOF, RHOH, RIPK3, RNASEL, RND1, RNF112, RNF123, RNF144A, RNF207, RNF213, RNF26, RNF31, RNF39, RNF40, RNF44, ROBO1, ROR2, RORA, RORB, RPS4Y1, RPS6KA2, RPS6KA5, RSAD2, RSPO4, RTEL1, RTN4RL1, RTP4, RUFY3, RUNX1T1, RUNX2, RUSF1, S1PR1, SALL2, SAMD11, SAMD9L, SASH1, SATB2, SBNO2, SBSN, SCARA3, SCARA5, SCART1, SCD, SCIN, SCNN1D, SCRG1, SCUBE2, SCUBE3, SCYGR4, SDK1, SEC31B, SEMA3F, SEMA4B, SEMA4C, SEMA5A, SEMA6B, SERF1B, SERPINF1, SERTAD4, SETBP1, SETD1B, SETD5, SETDB1, SEZ6, SF3A2, SFRP4, SGK2, SH2B1, SH3PXD2B, SHANK1, SHC1, SHOX2, SIDT2, SIK2, SIM1, SIN3A, SIX5, SKI, SKIDA1, SKOR1, SLA, SLC10A1, SLC11A1, SLC12A6, SLC12A8, SLC13A4, SLC14A1, SLC14A2, SLC15A2, SLC15A3, SLC16A6, SLC17A7, SLC19A3, SLC1A3, SLC24A1, SLC26A1, SLC26A11, SLC26A5, SLC26A6, SLC27A2, SLC27A3, SLC2A12, SLC2A13, SLC2A3, SLC35E2B, SLC38A3, SLC39A1, SLC39A5, SLC5A6, SLC5A9, SLC6A1, SLC6A15, SLC6A6, SLC6A9, SLC71A1, SLC7A5, SLC7A8, SLC7A9, SLC8A3, SLC9A3, SLIT3, SLITRK4, SMAD1, SMARCC2, SMC4, SMG8, SMO, SMOC1, SNAI1, SNAP25, SNCAIP, SNED1, SNX33, SNX9, SOBP, SOCS2, SOCS3, SORCS2, SOX5, SP1, SP6, SPATA13, SPATA31F1, SPDYE2, SPOCK1, SPRED2, SPRY3, SPSB1, SRCAP, SREBF2, SRGAP2B, SRGAP3, SRRM2, SSC5D, SSTR2, ST3GAL1, ST6GAL1, ST8SIA4, STAR, STARD5, STARD8, STARD9, STAT2, STAT4, STEAP2, STK24, STK36, STMN2, STON2, STPG3, STPG4, STRADA, STRIP2, STX17, SULF2, SULT1A3, SULT1C2, SUMF2, SUN2, SVIL, SYNDIG1, SYNGAP1, SYT15, SYT17, SYT3, SYT7, SYTL4, SZT2, TACR1, TAF1C, TAF4B, TAFA2, TAP1, TBC1D14, TBC1D3F, TBC1D3G, TBC1D8, TBX18, TBX2, TBX3, TCHP, TCN2, TCTN2, TDRD6, TEF, TEKT5, TENM2, TENM3, TENM4, TENT5A, TEP1, TEPSIN, TESK1, TESK2, TET3, TEX52, TFR2, TGFB3, TGFBR3, THBS2, THEMIS2, TIAM1, TICRR, TLCD4, TLE3, TLR3, TLR6, TM4SF1, TM9SF1, TM9SF4, TMC6, TMEM119, TMEM132B, TMEM140, TMEM143, TMEM145, TMEM154, TMEM200B, TMEM229B, TMEM232, TMEM26, TMEM79, TMPRSS6, TMT1A, TMTC1, TMTC4, TNFAIP6, TNFSF10, TNFSF11, TNRC18, TNS2, TNS4, TNXB, TP53BP1, TP53TG5, TPBG, TRAF1, TRAF3IP2, TRANK1, TREM1, TRH, TRIM41, TRIM45, TRIM62, TRIM66, TRIM9, TRO, TRPC3, TRPM3, TRPS1, TRRAP, TSC2, TSHZ1, TSHZ2, TSPAN11, TSPAN9, TSPOAP1, TSPYL2, TTLL3, TTYH3, TUBGCP6, TXLNB, TXNDC16, TXNDC5, TXNIP, UBA7, UBN2, UBR4, UNC13C, UNC5B, UNC5C, UNC5CL, USP18, USP21, USP22, USP28, USP51, USP9Y, UTY, UVSSA, VASH1, VEGFA, VPS52, VSIG1, VSIG10L, VWA5A, VWCE, WBP1, WDFY2, WDR19, WDR27, WDR6, WDR73, WDR81, WDR91, WDR97, WIPI1, WNT8B, XAF1, XPC, XYLT1, YPEL1, YPEL2, YPEL4, ZBTB32, ZBTB37, ZBTB40, ZC3H12C, ZFP3, ZFP69B, ZFY, ZFYVE28, ZHX2, ZIC1, ZIC4, ZKSCAN8, ZMIZ1, ZMYND15, ZNF154, ZNF175, ZNF236, ZNF276, ZNF311, ZNF331, ZNF334, ZNF335, ZNF337, ZNF362, ZNF384, ZNF385A, ZNF423, ZNF525, ZNF608, ZNF618, ZNF619, ZNF646, ZNF662, ZNF710, ZNF740, ZNF783, ZNF792, ZNF862, ZNRF2, ZSWIM5, ZSWIM8
Column: 13287_2021_2444_MOESM4_ESM.xlsx-Sheet1-Unnamed_12
Caption: Table S3 and HD-MSCs (passage 3, n = 3) (Additional file 3: Additional Table S**4**)  Additional file 4: Additional Table S5. The upregulated genes (HD-MSCs vs AML-MSCs)

Paper: PMC8233618 (part 2 of 2)
